Paper: PMC13736848
Gene lists read by software from the paper's tables and supplementary files (Rummagene). Names were converted to human gene symbols, whatever the organism studied; row order is not kept.

Column: 42003_2026_10414_MOESM3_ESM.xlsx-Supplementary_Data2_1-Supplementary_Data_2_1_Under-represented_loci_in_cfDNA_compared_to_tumor
Genes (33): APC ARID1A B2M CDK12 CDK4 DNMT3A EGFR ERBB2 ERBB3 ETV6 FGFR2 FGFR4 FOXA1 GNAS JAK2 KEAP1 MET MTOR NFE2L2 NRAS PIK3CA PIK3R2 PMS2 PPP2R1A RHOA RNF43 RUNX1 SF3B1 SRSF2 STK11 TCF7L2 TP53 U2AF1

Column: 42003_2026_10414_MOESM3_ESM.xlsx-Supplementary_Data_2_4-Supplementary_Data_2_4_Over-represented_loci_in_cfDNA_compared_to_tumor
Genes (19): APC ATM BRAF CDKN2A CTNNB1 ESR1 FBXW7 IDH1 KRAS MAP2K1 MYD88 PIK3CA PTEN RAF1 RB1 SF3B1 SMAD4 TERT TP53

Column: 42003_2026_10414_MOESM4_ESM.xlsx-Supplementary_Data_3_2-Unnamed_5
Genes (53): ABL1 AR ARID1A BAP1 BARD1 BBC3 BCOR BRCA1 BRD4 CCNE1 COP1 DICER1 DNMT1 EGFR ERBB3 ERCC3 ESR1 FANCA FAT1 FOXA1 FYN GATA3 HOXB13 IDH1 IGF2 KEAP1 KIT MAP3K13 MLH1 MSH2 MST1R NCOA3 NF1 NOTCH3 PAK5 PARP1 PIK3CG PIK3R2 PIM1 PLCG2 PTEN PTPN11 PTPRD PTPRS RAD21 RECQL4 RNF43 SMO SPOP SYK TBXT TERT TET2

Column: 42003_2026_10414_MOESM4_ESM.xlsx-Supplementary_Data_3_4-Unnamed_5
Genes (27): APC APOB ASTN1 BRINP3 CACNA1E DCAF12L2 EGFR ERBB4 HTR1A KDR KEAP1 KIF2B KRAS LRRTM4 NAV3 NF1 NTRK1 NTRK3 POM121L12 PTPRD RB1 RYR2 SLC8A1 ST6GAL2 TP53 TSHZ3 ZFHX4
